Gene lists read by software from the paper's tables and supplementary files (Rummagene). Names were converted to human gene symbols, whatever the organism studied; row order is not kept.

Genes (20): ACADS ADH1A CD14 CLEC3B COPS4 CORO2A FUT2 GPX3 GSN HLA-DMB OSBPL3 PILRB PLXND1 PRAF2 RCAN2 RGS16 RPIA SART3 SECISBP2L TNFSF11
Column: fphar-11-00881.nxml--Gene
Caption: respective gene is not present in the gene list ( Supplementary Figure 2 ). **Table 2**  Top ten up- and downregulated genesCD14RPIATNFSF11PLXND1HLA-DMBSART3OSBPL3PRAF2PILRBRGS16FUT2SECISBP2LCOPS4GSNGPX3ADH1ACORO2AACADSRCAN2CLEC3B

Paper: PMC7438937
